Source: Rummagene, which extracts columns of genes from supplementary tables. Genes are given as human symbols even where the study used another organism, and not in the table's order.

Genes (51): APOA1, ATP1A1, BSG, CANX, CD151, CD47, CD63, CD81, CD82, CD9, CLTC, COX5B, EEF2, EIF4B, EIF4H, FLOT1, FLOT2, GAPDH, GNAI2, GNAI3, GNB1, GNB2, HMGB1, HMGB2, HMGB3, ITGB1, LGALS3BP, MAPRE1, MFGE8, PDAP1, PDCD6IP, PGM2, PTMA, RAB10, RAN, RAP1B, RPS27A, RRAS, SDCBP, SERBP1, SKP1, SLC1A5, SLC3A2, TSG101, TSPAN10, TSPAN14, TSPAN3, TSPAN4, TSPAN5, TSPAN6, TSPAN9
Column: 11481_2025_10216_MOESM2_ESM.xlsx-Hossain_et_al-Genes

Paper: PMC12122589
